Source: Rummagene, which extracts columns of genes from supplementary tables. Genes are given as human symbols even where the study used another organism, and not in the table's order.

Genes (6): CCL5, CCL20, IL6, FFAR3, IL10, FFAR2
Column: Table_1.DOCX-2-Genes
Caption: 45 established by Jiangsu Provincial People’s Government. The HC diet formula is detailed in **Supplementary Table S1**  Click here for additional data file

Paper: PMC6729013
